Source: Rummagene, which extracts columns of genes from supplementary tables. Genes are given as human symbols even where the study used another organism, and not in the table's order.

Genes (35): ACADL, AKR1C3, ALDH9A1, ATP5F1A, ATP5F1C, ATP5ME, ATP5MF, ATP5PB, ATP5PF, CILP2, ENO3, FBP2, GALK1, GAPDH, GAPDHS, GOT2, HADHB, LTA4H, MPI, NDUFA6, NDUFA8, NDUFAF4, NDUFAF5, NDUFB3, NDUFB4, NDUFB6, NDUFS4, PFKM, PGAM2, PGK1, PGLS, PGM1, PGP, PKM, PRXL2A
Column: Table_1.xlsx-Table_S3-Unnamed_3

Genes (24): ACAA2, ACADVL, AK2, ATP5F1C, ATP5F1D, ATP5PB, ATP5PO, CAT, ECHS1, GAPDH, GOT1, GOT2, HADHB, NDUFA8, NDUFS4, PFKM, PGAM2, PGM1, PHKA1, PHKB, PHKG1, PKM, PRXL2A, PYGM
Column: Table_1.xlsx-Table_S4-Unnamed_3

Paper: PMC13521774
